Paper: PMC9272081
Source: Rummagene, which extracts columns of genes from supplementary tables. Genes are given as human symbols even where the study used another organism, and not in the table's order.

Column: ijfs-11-2-10350.nxml--Strain_ID
Caption: from the Bacterial Culture Collection of the Department of Veterinary Sciences, University of Turin (**Table 1**)  Pseudomonas spp. strains used in the present studyC1C2C3C4C5C6C7C8C9C10C11C12C13C14C15C16C17C18C19C20C21
Genes (12): C6 TBL1XR1 C9 C3 PLAC8 BBS9 C5 C2 C12orf57 C4A C7 SUPT20H
